Paper: PMC12222583
Source: Rummagene, which extracts columns of genes from supplementary tables. Genes are given as human symbols even where the study used another organism, and not in the table's order.

Column: 262_2025_4123_MOESM1_ESM.pdf-0-GZMB
Genes (5): CCL5 GZMA GZMH PRF1 TBX21
